Paper: PMC12108121
Source: Rummagene, which extracts columns of genes from supplementary tables. Genes are given as human symbols even where the study used another organism, and not in the table's order.

Column: v1.xml-Table_1-Gene
Genes (9): ATM TRAF2 BCL6 SPEN EPAS1 PIK3CA RB1 ASXL1 TAP1
